Paper: PMC10172764 (part 2 of 7)
Gene lists read by software from the paper's tables and supplementary files (Rummagene). Names were converted to human gene symbols, whatever the organism studied; row order is not kept.

Column: LSA-2023-01962_TableS4.xlsx-GWAS_ZDNABERT-1000-UPSTREAM_GENE_ID
Genes (1950): APOA4 OVOL1 IL15RA MUC19 CHAF1B SLC8A1 TMEM54 ALPL KLC2 RYBP MED13 SNTN EEFSEC ADRA2C HLA-DRB5 ACVRL1 TSNARE1 E2F2 ATP8B3 MLXIP SHBG CBS CCK TUBB2A GATA4 GCNT4 CRTAM FAM89A WASF3 ELAPOR1 PRPF31 NUCKS1 BIN3 EXOC3L1 IGF2BP3 ILDR2 ACSF2 KCNN2 TRIM29 COX4I1 PELP1 DENND4B LY86 EMX2 PCSK6 CYP2S1 NPIPB6 COMMD1 SLC1A7 FAM163B RSPO3 TMEM170B HDAC11 CDC42BPB PDGFRA CBFA2T3 EPHB3 HMG20A RHOBTB3 MYO1C RASA3 LAMC1 NEURL3 LARP4B MED27 LINGO1 PRSS55 HSBP1 AGR3 GOT1 IGF2BP2 TMEM212 CTDP1 ACKR3 TLE4 NECTIN1 FCN2 SLC26A4 SMIM14 SEC11C EPHX2 KIF16B SIGLECL1 CFHR4 PTPN20 CDKN1B OR4A5 RASAL1 BPGM POLR2M TMEM151A CACNG4 DRD2 CALCB ACADSB GBGT1 TNFRSF14 BCOR VSIG4 CLPTM1 INHBB NPPC STUM GRM5 KRABD1 ZNF367 KCNA7 REXO1 NAGS SNX19 RANBP6 RNF216 ENOSF1 FCGR3B SMIM24 UBE2D2 MTAP ZBTB42 SLC2A9 CDKN2D PDE2A SMIM1 LAMC3 TCN2 OR6B1 IFT43 CNBD1 ACBD4 RTP2 MPPE1 CXXC5 FAM120B PRKAA1 EMP1 PLA2G2D EEF1A2 COMP FGFR4 DNAAF2 ZNF407 LCN12 ZMIZ1 FOXC2 RILPL1 CD300C CSNK2A1 H2AX DPEP1 CDK12 ICAM4 NAB1 NIPAL1 TUSC2 TRIB2 KCNJ3 DEFB119 CELF2 PUS1 TCF7L1 C2CD4B RAB19 RGS16 WDPCP WASF2 SLC6A9 CTSZ CCNG2 CD48 GRTP1 HSPA6 PSMD13 SF1 IRS2 OPRD1 C16orf46 ASTN2 YDJC TBC1D23 FN3KRP IKZF3 CNTN1 MROH5 MFSD2A INSIG1 SENP8 RIMBP2 APOA2 COL11A1 CADM1 PCED1B SLC25A19 C1orf198 FKBP7 SLC13A5 IFITM3 MST1R SPC24 UBXN2A IL17RC DAB2IP SYNDIG1 ZNF250 CAMSAP1 POU2F3 SPPL2A KANK1 HECTD4 CA8 KLK10 GDF15 KCNS3 PEPD SKOR2 SLC10A6 PIP4K2A SSX2IP GTF2F2 COBLL1 MDGA1 UNK PPP2R2D WDR11 TMEM243 ZNF346 FOXD1 HSD17B6 ALOX15 NUAK1 IL33 APOE ENO2 SASH1 CLDN24 ADAM2 SLC19A3 CIROZ PWWP2B KIFAP3 CPS1 FBP1 CPT1A CYB561 ALDOA POLR2E POU3F2 UBAC2 ENTPD4 OR5A1 RTL6 SLC4A1 SLC39A12 WFS1 SSPN ABCC8 ADIRF UTS2R ATP8B2 SLC17A5 EPB41L2 GLT6D1 DMRTA2 BOK CTDSP2 NTN1 TLE5 LUZP1 DOCK7 ZNF746 PAX4 PGGHG RNF157 SPAG9 ZMYND8 ASAP1 AZU1 GHRHR MED30 UBAP2 INPP4B UHRF1 FRMD6 CD72 CRYBB2 DPH2 ACSBG1 MYT1L C3orf38 WNK1 KMT5A ABCA1 RAB7A GMCL2 STARD3 BTBD10 NFKB1 SP9 SLC22A1 POP4 FZD2 ABRA MRPS30 ZBTB7A CTDSP1 TEX29 PPP6R3 DUSP4 ZFAT TARBP1 USP49 C16orf78 UGT2B15 PXMP4 VDR ZNF596 CIMAP1B FCN1 OR6B3 HS6ST1 ANK3 ICAM1 UBE3B PSMB11 PIWIL4 RPA1 NVL POU2F2 ZBTB14 PARD6B CACNA2D2 NFATC1 MMS22L ZNF536 ZNF12 PROZ RETN ZC3H7B CTCFL GCK CLYBL NPFFR1 PTMA CCAR1 TSPAN11 PALM3 RMI2 FKBP6 CBX8 IDUA SCMH1 ENG SYT5 MBP METTL21C RIDA FAM149A IFT54 OTP RSPO1 MYLK2 C10orf90 NANOS2 ARMC3 TMEM131 GATA5 RPL13 AGRN FGF8 TFAP2B SMAD1 LYZ SAG POLD3 PABPC4 OR2AP1 NEBL MAIP1 KRTAP5-7 RUNX2 LMAN2 POGLUT3 C20orf203 SPI1 EXOC2 KCNF1 TDRD1 ROBO2 DDIT4 RHOU OR8B2 MAP2K3 MAP3K7 MBOAT1 TNFSF13B TNIP2 JCAD CD14 EMSY RCOR2 SPO11 CDK11B LUC7L SCGB1A1 PEX14 LTBP4 HERPUD1 PRF1 C19orf12 TEX46 MINDY4 IFNAR1 PCIF1 LTBP2 CLPTM1L RASGRP1 SRRM1 TNFSF10 PML RAB11FIP4 PCNX1 TPRX2 CTSH PRND UTP6 APOC3 NAALADL1 ERBB3 LTK ARHGAP39 CD180 GSAP EML2 TICAM1 PTPRJ UBE2Q2 FAM43B RPS11 NDRG4 CXCR4 EGLN1 TLR4 OSER1 SSBP3 HBQ1 SPIRE2 KCNMA1 ZCCHC24 MFGE8 DACT2 ACOD1 SMIM38 H2BC17 BCAR1 FOXO3 FIGN CDH20 WNT7A GRB14 KMT5B RPS10-NUDT3 BARHL2 HHIPL1 SUSD5 TFAP4 SNX7 RGS3 CRIPTO3 NYAP2 OR6S1 CHST1 USP15 SLC26A9 BET1L ASRGL1 TMEM38B SLC2A10 TCF15 EXOC6B CLDN14 ST3GAL5 CCR6 SEMA3F SPSB1 FIBP PRR12 WNT9A LRRC8E KLF16 PDS5B IRF8 MTCL2 SNTB1 HCAR1 CMYA5 FBLN1 C9orf43 ELOVL3 SMIM30 BSN LAPTM5 STAC2 MC2R WDR89 GRIFIN ITIH3 TP53AIP1 SPRY2 PSMB7 DENND3 NRIP1 SLC6A4 SLC66A2 EBF2 ASXL2 TEX264 FOXF2 LGALS14 MTA3 EPHA7 RBX1 GRIPAP1 RELN PBX3 PDHB CES3 FBXO32 PLEK ZNF469 TMEM125 ZNF143 LDB3 WIPI1 TAB1 SERPINB9 C5orf52 SND1 TEDC1 FBXO27 SMCO4 PLA2G2A TONSL BSND RMI1 NECTIN2 ETS1 PAIP2B VWF STAU1 LEPR TNFRSF13B TMEM244 CHTF18 LHX2 SMKR1 CFL2 TUBA3C SLC4A9 PLAGL1 DGKG SPNS3 CYP2C18 STN1 NOLC1 TMEM187 SLC37A1 OLFM2 SLC22A11 CDCA2 MVB12B FBXW10 USP36 NUP205 PHC2 CRELD2 MEI4 VKORC1 ZNF579 CD109 FFAR3 MYEOV IL20RB GNGT1 DIO3 PSMB10 SIRT6 ZNF311 DAND5 MLLT10 TMEM176A GNA12 KIT GADD45G REG4 LDLRAP1 SH2B1 CCL19 SP7 NCAPG2 TMSB4X KCNT1 CAMK2D FTCDNL1 NEK3 ME1 MN1 CLEC11A IQGAP1 FEZF1 RRM2 RNF130 RORA OASL CTTNBP2 CYP2C8 GPR157 ZNF709 SETD4 KANSL1L ALMS1 DUSP22 ARID5A MAP7D1 COLEC11 NIPAL2 NAT2 NFKBIE GDI1 SPATA31C2 CDCA3 FBXL17 ETS2 GNLY EMC10 ARHGEF1 CDH15 H3C1 RPS19BP1 SMIM23 ZNF285 CEBPD KIAA0232 SUOX C1QL2 MIPOL1 OTOL1 TRIB1 CYB5B NEURL4 HCN4 SKI ZNF287 GRP VTA1 CPN2 EPHA2 CLMP HDDC2 AQP12A SSBP2 CTTNBP2NL MACO1 GATA3 AFP TMEM52 NIPSNAP1 FBXW4 NDN CLEC10A RBBP8 FUT2 DPYSL5 MCHR1 RXRA SLC25A5 DNMT3A ADAMTS20 PPY HIVEP3 LRPPRC CLNK IL18R1 AOPEP FOXS1 RP1L1 ELP6 IP6K1 ATF5 TNKS2 UCMA CMIP MED18 RFX3 ELP3 ZMYM5 NKX6-2 CD34 GSG1L HRK RAB11B CLCA1 MT1G CBX6 CFAP61 TNFRSF11B PIK3C2B OR2B11 OPN1SW SORL1 NID1 CTRL MSTO1 CD164L2 NKX2-3 KLF6 HHIP TPO COL1A2 GIP ARID5B ZNF792 TSLP ZNF316 NATD1 SCUBE1 TMEM250 FADS6 RBPJ CPA5 TIMP2 PRSS16 SPP2 PSD4 TCF4 PSMD3 CFD CYP11A1 HLA-DQA1 CD177 INS TNFRSF13C PMPCA OR5B17 RNF168 IER5L NF2 MCAM THBS2 APOBEC3H EDN2 TIMD4 PTPRH ARPIN CHST12 PLXNA2 ERMAP PDLIM1 PBDC1 SRRM3 SEPTIN9 CEP170B YBX3 BRSK2 MYH10 CHRNA3 SLC22A2 COX5A HK2 OR8U3 FOXC1 NINJ1 WDR1 FAAH C1QTNF12 JPH2 SPACA3 TPSB2 PAX2 GPAA1 TEX261 BANP IL13RA1 BMP2 GNA15 PKP3 FLT3 HEMGN RD3 ASCL2 RDH16 RAB3IL1 KLF3 HOXC13 PIGQ THEM4 SPRTN CNST CNTN5 RNASET2 MEF2D COL6A3 F7 LPA FOXH1 ZNF800 FADS2 SMAD4 DHX35 KLHL29 CHRNA2 IFITM5 GGA1 TMEM119 KLHDC10 NRN1L PRAG1 LMNA SNX13 RAB11FIP5 UBL4B MAPK11 CDKN2C SOX8 CLP1 FOXA2 GFRA1 CKB SH3RF1 SEM1 FABP1 BIN1 SPATA19 H1-4 MLN GFRA2 DMRT1 MAPK4 RPAP1 S1PR4 CPLX3 RAB20 AFG1L PGLYRP1 HTRA1 COL8A2 FASTKD2 ZBTB45 GAPVD1 ALG10 SERPINA10 ZNF689 PDGFB ARSA KRT78 HES7 NAT14 ECEL1 TLE3 DPEP3 SDK2 TBC1D22A LGI2 KIAA1755 ZNF704 TPCN2 SEC14L6 CXCL6 NKX1-1 CRYAA CWC27 SMIM29 NKG7 FASN HPSE2 WDSUB1 PSMA5 PSMA1 C1QL4 RFT1 GH1 PDP2 VPS28 TMEM154 NKX2-5 SIK3 TM4SF4 LRRC75B CDKAL1 PCNX3 RPS7 S100A8 KLF2 TMEM201 GALNT12 LSG1 CDCP1 CLEC2B IRS1 MVK SH3RF3 LEMD3 FANCA SLAIN2 ALX4 BICD2 HGFAC CDK2AP1 PLA2G15 UBASH3A ARHGEF25 C12orf75 CUL3 PGF DIXDC1 PGP HAX1 ANO5 FNDC1 TBX20 ACTL9 HS3ST6 CHST3 SMOC2 KCNK17 TPSAB1 FGFR2 RBFOX2 ASCC2 RASGEF1A CYP2W1 GTF2IRD1 DMRTB1 CD200R1L CHRM2 LRRN4 C1QC CD69 IFTAP NPTXR SH2D3C C12orf43 IZUMO1 PADI2 CYP24A1 ASB7 MEGF6 SACK1B TSPAN9 LCORL ATG10 CHMP4B TAB2 ABRAXAS2 CPED1 GPRC5C UNC119B CELF4 TCL1A DOLPP1 PRELID3B FETUB COL1A1 SNX29 SLC39A8 GPR20 GATD1 SPINK2 BNIP3 VSIG8 UBLCP1 CD93 IGIP LPAR1 BACH2 ALKAL2 PCBD1 WFIKKN2 MYT1 ARRDC2 GSTA5 BFSP2 IL10RB CLCN7 CTTN OSBPL2 P2RY10 RUNX3 TRERF1 NOTUM POP5 S100A4 PPP1CC BCAM IGSF5 KIAA1217 PPP1R9B SLC9A9 HMGCS2 CCDC88C BANF2 ZCCHC14 TSC22D4 STEAP2 ATXN10 ARAP3 FNTA TGS1 CITED4 COLGALT2 GDF7 NR2F2 KCNA5 BABAM2 PCP4L1 THNSL2 PGM2L1 SENP7 RAB2A SYT10 LMNTD1 CXCL5 CACNA2D3 GGH CACNA2D1 WWC3 MEAK7 NCOR2 LUZP4 DRAP1 VSTM2B CD40 PSMG1 VPS26A CNPY2 HAP1 VCX2 RAMP1 VPS37D TMEM40 RCOR1 FCGR2A PALD1 GFI1B NRP2 TRIM8 CIMIP6 SERTAD1 TMPRSS5 CLEC18C KRT4 POLR3H CYP26A1 CELSR1 NPPB EEF2K CYP26B1 SYT4 OPLAH MARCO PPP1R14C CD80 GLYAT EMP2 KCNU1 TBCA TMEM132E TBX15 TRMT61A RGMA VIT HOXD13 A4GALT SLC2A11 ZNF283 CNN2 COMMD7 MCC H4C8 SLC17A9 RGS14 CDYL2 TSHZ1 SLC7A10 PF4V1 PRSS8 ST6GAL2 SEMA4D ADH5 ELL QARS1 SLC41A2 TMEM270 USF2 SPCS3 ST8SIA6 NFIA SACK1C PITPNM3 ICAM3 SFRP1 ADAMTS18 USP9X MXD3 MED13L CCDC40 CNGA4 ZNF793 FBXO11 KSR2 ARSJ TSHR CCDC188 UGT2B4 ASCL4 SQOR NOC3L TBKBP1 EN1 SLC39A13 HBS1L SPATS2 SCML4 HNRNPK MOXD1 PLEKHA4 NRTN TTC34 ALDH2 TMEM91 SERPINA5 CBX4 ACADS RNMT PRRT1B AKR7A3 ASPDH LSM3 TLX1 DNAJB6 PABPN1L PMFBP1 OSM PNMA6F YKT6 SERPING1 MAFB COQ8A BCAS1 CRYBA2 CAMSAP3 EVX1 EDEM1 FOSL2 MAP1S ARHGEF37 SLC25A10 ZNF438 SEC14L1 TMEM229A SPTBN1 CEBPE KIAA1549 CD36 HAPLN4 PTGER1 TPM2 IL2RA SLC44A5 CYP26C1 GJA3 FLI1 VXN RIBC2 NKX6-3 IGFBP2 PLAUR SLC28A3 PRDM8 OR10AD1 NAPB TANGO6 LHX3 KY SPMIP7 RYK PRR5L SPMAP2L PHF14 LHB VEGFA SERPINA12 FRAT2 ZNF277 POFUT3 NPC1L1 ATP5F1D MXD4 PHGR1 TMEM267 NDRG1 RANBP3L LMX1B DNAH2 TMEM200B SPRR2G FGD2 RNGTT SPR TYK2 ADGRG6 FUT3 FBXO7 ZCCHC13 SLC49A3 AGFG2 CMTR2 SAP130 NSG2 CXCL8 MYO16 SCYGR1 GAL3ST2 FOXR2 USP10 CHID1 ST8SIA3 STRADA THSD7A ONECUT1 C4orf36 NICN1 LALBA LRRC3C GLIS1 RRAS2 NAA11 TSC22D2 TREML2 SERPINA6 CHRNA4 CD52 SCAND3 TNNC1 CTRB2 UTP14A SNX9 FOXL1 CHRNB4 SLC45A4 HDX XYLT1 SEPTIN2 KLF10 DHPS INO80 TRMO NPTX1 H6PD OR11L1 ADH1B REEP2 DYNLRB1 STX7 TSPEAR MMP15 UBE2L3 IMPA2 P2RX1 CRLF2 POC1A TGDS CEP43 LIN54 GPHB5 SHPRH PLEKHO2 PYCR3 GPIHBP1 ADRA1D PTF1A SLC4A7 PRDM2 CLEC16A IGSF9B RPS6KA4 SMARCA4 DMRT3 POLK FOSL1 BEND3 H4C12 HYKK ZKSCAN5 MTIF3 SNX10 AK3 FBXW12 VIRMA HBEGF RPA2 COX19 EVI5L LCN15 GNPTAB SAA1 BPNT2 OR6B2 DYNC2H1 RALB FAM50B TLR9 ZMIZ2 CD276 FIBCD1 PLPP2 KANK3 CAPN13 EMILIN3 ARHGAP1 WDR24 DPYSL2 TWIST1 SKIC8 MAP3K14 SMCP MLXIPL PSD3 LAYN POP7 RICTOR TRAF3 FTO DKK1 C17orf58 VMO1 CSF3 OLFM1 PAX5 RHEBL1 ASXL3 RBM38 SMIM19 LOXL1 EPHB1 COPS8 C6orf58 RGS12 SLC9A5 PAIP1 GLCCI1 TASOR VWC2L R3HDML CYP1A2 ELFN1 CCDC71L WNT4 ARID1B FOXO6 RBM17 POLM EFNB3 CHD2 MAP2K6 CAMK2N1 BRD3 YWHAZ CYREN ZNF396 PRKD2 PHF13 GDPD5 MFAP2 FAT1 UROC1 NR2F1 GSTA3 MTCH2 FOXE1 PRKCI CRIPT PTH1R TNFRSF4 CARD11 VIPR2 TBX21 PCBP3 CGB5 WDR45 IL1R2 CILP2 PLTP PUM3 MACROD1 CORO1B TACC2 SP100 BLK SEMA4C FAAP20 TMA7 F2R NEURL1B BSG CHSY3 CST1 FGFRL1 APOB ERBB4 KCTD15 NKX2-6 NCOA2 FADS3 CHERP CUEDC2 SRP54 HAPLN1 SPMAP2 STRBP PKD2L1 TCERG1L GCKR NBPF3 ADISSP BATF3 FAM20C CCZ1B CCM2 LBHD2 PLXND1 ZNF652 MAMLD1 S100B SHANK2 DPY19L3 AGBL1 SPOCD1 DUSP1 AXL MRPL42 VAMP4 OR2Y1 NCAPH FLNB TENT5A CNTLN ZNF638 TENM3 CDH17 CPNE7 CPSF2 CLTB NPR3 IRF4 IGF1 CCDC77 STK25 PRMT6 WNT7B BDKRB1 NNT SLC71A2 CCDC102A EFNB1 SMAD7 OCRL RBFOX1 SESN3 MC4R FAM171A1 LPCAT4 AMY1C C6orf62 DYNC1LI2 PROX2 CRK OTOGL YTHDF1 UST ZCCHC7 ADRB2 DRAXIN UTS2 EPPK1 SYN2 NLRP8 YBEY RPS27L PLA2G2E C20orf204 MRPL52 FOXA3 ERLIN1 C1orf159 SEMA3A HIF3A PLCB2 NOB1 LOXL4 GRHL1 TRPC3 KLK6 QRICH1 CSF3R SORCS2 CYP1A1 IL11 PKLR ZNF784 BLOC1S4 HAUS6 PRKCE NUDT14 GLI4 MAPK1IP1L UBXN2B TMEM185B RILPL2 FGF18 LONRF1 RASD1 GNA13 VPS37C PRRX1 GLS2 GLI3 BMF NDST3 PNMA5 BDNF ZFP36L1 CALR TNFSF15 LARGE1 GBF1 FOXI2 SHANK1 RAMP3 TDRP GCGR CABP1 DEFB127 KIAA1328 PHF7 NHLRC2 PIK3R1 NEU2 UBIAD1 ADAMTSL3 FERD3L GRB7 AXIN1 SPRR2B TMEM235 FIG4 PTCH1 CHST2 MYO1F TMPRSS6 GSC2 FOXL2NB CDHR4 ZCCHC4 IER5 DYNC1H1 AP5S1 AGBL2 EPS8L2 TWIST2 DGKD HTR5A MAB21L4 RBBP8NL GAGE1 GPR35 ESRRG MROH6 TAF7 DLL4 SEL1L ZER1 CASR FSTL4 RAP1GAP PTPN11 TRAFD1 TEX15 ACTR3B FCER2 DIP2C GFOD1 RAP1GAP2 CTSB FGF23 GABPB2 SEMA4A SUFU KLF9 POLE2 KNTC1 FOXP1 SPATA33 CBLIF ELF4 ADCY5 SYT14 TRIP13 BDH1 PHF2 TCP11 TINCR MCF2L VGF DNAAF5 TNFRSF10A CATSPER3 LY6L SYN3 GKAP1 SIGLEC6 RBM48 TRIOBP TEF NOC4L SRC KCNH2 HNF1B CDC5L THAP1 MOB2 C18orf63 SCGB2A1 ICAM5 WIPF1 ZNF184 MICU2 TERT MIEF2 LTO1 OR5B12 CCDC85C MUC1 KCNJ1 ANKFN1 MRC1 ZBTB38 CDK5RAP3 EFNA3 HDAC9 VDAC1 EIF2S2 IGSF21 TTC9B PLB1 WNT1 NLRP12 DNAH7 SPARCL1 CCNE1 HLX ZBTB46 ARAP2 DCD CCL17 UTP25 SMIM20 OGDH TMEM98 POU3F3 PPIF GALNT18 NEGR1 TFRC COL16A1 IL12B SPATA2L ITPR1 LRRC10B ACTRT3 PRICKLE3 H3C4 THADA PIEZO1 HIP1R CSGALNACT1 TRMT112 NAGLU PDE5A ADCY9 PLG GPCPD1 TDRD15 TSTD3P AGPAT5 SVIL CST8 DTX3 NUP160 NMI CYP2A6 DYSF RANBP9 BPIFA3 TRIM56 PPM1J SMU1 CRP SNAI1 AGR2 PPP1R3B LINGO3 SLC9A4 ITGB8 ELAVL2 FAF2 SUMO3 SSMEM1 LIMS2 AP1B1 CYP11B2 IQCE AMIGO1 IRF5 KCNK13 AP1S1 DNASE2B C4BPA COL2A1 WASHC3 MRPS18A SBNO2 TP53I11 TAMALIN ACTB SLC1A5 C1QB RARRES2 EPC1 FCGR3A GALNT9 CST6 LMO2 MIGA2 CFAP65 OR2V2 JAG2 NELL1 HJV F13A1 NUCB2 TLR7 RAD23B KLHDC4 TACC3 LRRK1 SH3PXD2A ZNF778 COL6A1 RORC LDHD HMGN4 UACA ACSS1 CGREF1 CNKSR3 SKAP1 MMP25 ZNF132 GP5 DMTN ANKRD9 NOD1 SAXO4 GPR151 MS4A10 HERC4 APOBR POLR2F HOOK1 EIF5A2 SLC15A1 IL7R VAV2 TPM1 CCR7 ARMH3 OCA2 RGCC UNCX ZFPM1 H1-8 RSPO2 TFAP2D ASPSCR1 CROCC2 NCLN TACR2 BRD4 RASGRP3 PAX8 TBC1D4 SLC12A2 GMNC TAC4 ZNF512B ZFP62 RPL13A RTL3 IL1A ACHE LBP DRC11 POMGNT2 DEGS2 PRR15L ADCY3 AUH MRM3 NHERF1 TMEM161A SULT1A1 SHH CACNA1I LRP5 CDC23 DAGLB UNC79 CEBPB CHCHD7 LPL CSH1 AKT1 OTUD7B CIROP ZBED4 DOCK1 ENTPD6 KLF1 MYOF KCNN3 EGF TBX3 CX3CL1 ADH1A CPLX1 GYPC LIPG IGLL1 RASSF10 CACUL1 IP6K3 KLF12 PRG2 F3 ZNF423 ICOSLG FRA10AC1 FRMD4B SMAD6 STC1 ZNF365 HORMAD2 ACVR1C CDO1 DMRT2 NUCLEOLIN ETV6 HSFX2 PNPT1 ASGR2 NMRK2 SSTR5 CDCA7L PSMA6 FTH1 SULF2 D2HGDH KANK4 PARD3B ANKS1A TSPO TBX18 LNX1 PGM1 TBL2 GABRG3 BMS1 EOMES AFAP1 SAYSD1 CALML3 DEPDC1B PLCL1 PIEZO2 CCDC9B GMCL1 KCP SIAH3 SERPINB7 SS18 SLC7A5 RTN4 MASP2 IRX1 ERN2 INTS5 COPS4 HOXA7 CD28 NARF LRP6 OR4A15 KCNN4 SLC22A16 HYAL1 ERC2 C22orf31 GUSB AKTIP CELF5 TANK WHRN IRF6 IL17A GPRC5B CD248 GPAT4 GBX2 STK35 TUBB4A GNAT1 NOG NFIL3 CRABP1 IZUMO1R PDIA6 NDUFAF4 N4BP1 IL1RN H4C16 CIART QNG1 ASPG NOC2L CCDC171 SLC5A1 SALL1 CACNB4 SHB PRDX5 ZC3H7A SERPINA11

Column: LSA-2023-01962_TableS4.xlsx-GWAS_ZDNABERT-1000-DOWNSTREAM_GENE_ID
Genes (1971): TNFRSF9 COL18A1 CYP1A2 PPARA MYB FN3K ABHD1 QSOX2 KCNK16 SRXN1 PDE8B ERCC4 IKZF1 WFDC1 CRTC3 MSRB3 PTCHD1 FBXO15 PLEC FNDC3B CD200R1 ZNF678 TCF7 ANXA2R ATP13A3 IGF2 HOXD12 SIK2 WNT7A TMEM135 TMPRSS5 KRTAP5-8 PPP1R16A BMP7 ZNF608 WWP2 CHST13 SLC35E2B FANCC NRROS CAMSAP1 S1PR4 TBC1D12 PLXND1 SNX24 S1PR1 MCUR1 USP29 TRH AXL BCL6 ASB18 VCX3B SMOX APOL3 DNASE1L3 CACNA1I GLIS1 PDE6D TLR10 COPB1 TFE3 CNN2 MRPL33 ALPG PYY CYP2C9 NLRP6 NSD1 SPIC MOAP1 HPS5 TPSD1 SPATA31H1 MAD1L1 SMLR1 GRAMD2A ZBTB43 CTSB CXCL13 PLA2G5 L3MBTL2 OSER1 GKN2 SAMD10 ASAP2 IL27 KCNJ4 FGFBP3 OSBPL7 DAPK2 CTPS1 PITX1 SERPINA9 GIPC1 PCSK9 DHH TEKT5 SKI GPR139 ZNF507 PRKCQ BNIP3 SERP1 MARK3 MARVELD3 DUSP15 HTR1B CST7 PRR23A CDC42BPA HTR6 RIC8A DUSP22 MPZ DCTD KLHL26 APOC3 FUT1 APOC1 KCNJ12 SLC17A6 ATP7B CRYGS WDR36 OSTN SYT14 HNF4A FRAT1 GTF3C5 DUSP8 AGMO FAXC PLD4 CHRNA1 EFR3B PDE9A AKR7A2 CCDC88B GNG2 CHD6 ALDH1A3 FCGR2B EEPD1 EIF3CL TRIM36 SERPINB2 SALL1 RAD23A USP19 NPIPB8 TPSAB1 TMEM185A ZNF391 AIFM1 CCL21 ARID1B PPP1R15A BIRC7 CLDN17 AOC1 POMK FAM204A TBX3 CTLA4 HTATIP2 CCDC116 ZNF90 VKORC1L1 RAB40C DHRS3 BCL3 NFKBIA GFRA3 EMX1 TBC1D21 KIF1A FGF6 CIAPIN1 CARD11 STX7 CCNP SPRR2E NDST3 PLB1 TRIM74 CDH4 INSM1 ZNF121 SMPDL3B SERPINA3 OLFM1 NACAD ALDH1A1 CRISPLD2 SEMA3G SLC43A3 HNRNPLL MYBL1 FHIP2B PGA3 PFKFB3 RNF44 PLCG2 NFAT5 AEBP1 PRSS35 MYO1C SLC25A44 PRDM7 IL1R1 INSIG2 TCAP TRAF6 CHUK H2AC7 NAT9 TCP11 ZNF248 MSRB1 ARAP1 ASPSCR1 NEBL SERPINE1 GHR SLC30A1 PTPN2 KCNQ2 GMDS EDNRB ZZEF1 DMBT1 NCOR2 CXXC5 CCT2 ABLIM2 C20orf203 SLC35E4 B4GALT1 FBXL16 MRPS21 LITAF INTS10 STUB1 PEMT TRIM8 F2RL1 UBE2J2 DNAJC30 MAP2K3 LARP4B CYB5R3 TPT1 NKX3-2 ZRANB1 FST GFRA2 GAL GRM1 EBF2 IGF2BP1 TMEM209 EPO HABP2 CDH22 TTPA CNTN1 FBLN2 GPX4 DGAT2 FBXL20 AIPL1 BMAL1 ORC5 ARMC3 CSF3 PF4V1 MTAP ADGRD2 ZCCHC2 ARB2A PRTN3 C3orf49 GATA5 PDGFA DMRT1 PRKCD HSPB1 ESYT2 ATP10B SMIM21 HTR3D ST18 CGB8 C6orf118 GRIFIN C2orf42 BRF1 INPP5F LYZL1 FURIN PLCB3 OXER1 SIMC1 UBE2I SPEF2 TTLL12 HGFAC RAB1B VWA8 SERPINH1 PTPRJ PSMC1 CLDN1 CFAP263 ZNF184 DNAJC27 IRGC EPHB1 ZNF12 DEDD2 LRRC15 NFE2L3 LGALS3 ARC BRD1 SLAIN1 TMEM101 LSM7 AOPEP PPP1R3A RGS3 EIF3H FOXK2 MARCHF2 BTNL8 SPNS2 ICA1 WFDC11 WDR91 TBC1D14 ANKRD11 TOMM40L INHBB SIM1 MSI2 PHB1 C5orf34 DAAM1 VEGFA NEUROG3 OAF ATP6V1H SERP2 CREB3L3 IMPA2 CRB2 SPRY2 GNAT1 FBRSL1 ZFPM1 ZDHHC19 SENP1 TRIM67 PHACTR4 PPP4R3A HAND2 SELPLG FGFR4 COL6A1 SYPL2 GRP TSLP HSD17B3 SLC22A2 HNRNPA1L3 VWA3B GJA5 INPP5K TGOLN2 CACNG4 C21orf58 NCR2 SUZ12 RSAD1 TEF MMP9 HEY2 ADGRB1 LBHD2 STMN3 TFAP2B HEMGN RCN1 FZD7 TTYH3 CD48 C17orf67 TNFSF12 SH3GL3 SLC34A1 KREMEN1 NMUR2 MOB2 SLC2A11 LMX1B HRG FLOT2 ADAMTS17 TRPV5 NDC1 PDZD8 TBX4 PAX2 LAMC2 RIN1 CNIH4 RPS15A SLC45A4 SPEF1 KLHDC1 GNG14 SF3B5 PSMA4 NFKB2 TMEM106B CDHR4 IRF2BP2 AQP1 RNF26 EOMES PPIA CDH24 CDH7 NAT8 IL36R AFF1 IKZF4 RAB29 CEBPE CHMP7 PCDHA1 ABCA7 AP1M2 ACOT11 EIPR1 KLHDC7B POLR1F MAN1C1 ATN1 ALPK2 OR1D5 SEPTIN10 PPP4C SDR9C7 PA2G4 MAMSTR DISP3 CPT2 ZFTRAF1 NOVA2 SDR16C5 FBXW11 ITGA2B BUB1B ANKRD31 NUS1 NPAS4 GLI2 BMPR1A TM2D1 TIGD4 KAZN WDR27 MRPL28 ZPLD1 FOXA2 LRFN5 KL CIRSR BTBD3 RTKN2 ADTRP ADGRG6 ASCL2 PLIN2 PAPSS2 COL11A1 RET MS4A6A NUMBL RRAGB CHLSN EXOSC5 GAL3ST1 LMF1 TNP1 ACSF3 MMUT UNC5CL CD109 SEC61G SIAH2 HSF2BP PPP2R5E NUP37 RBM17 CFAP73 MAP2 ADPRH ADCYAP1R1 APOB ZNF580 GADD45G DNAH2 SHISA9 TFAP4 C1QB SHANK2 MED30 SLC60A1 LCLAT1 ST6GAL1 TCF25 MED20 USP5 KLK7 MANEAL SP4 STEAP3 SIGIRR PAN2 PRSS56 LRRC3B CYP2C19 LGI1 CEP120 NEU4 NBPF3 PCID2 HTR1D ICAM4 HIVEP3 MTNR1B CYP26A1 RGMA RNF19B MDGA1 UBR2 GCC2 MGAT3 HSPA6 SLC25A17 DIPK2A SLC6A19 AGTRAP TDRD15 MAF SIGLEC11 MCEMP1 RABAC1 TRMO TLCD5 SLC7A8 NOTO TSEN15 CEP72 CEBPG ZDHHC5 FSCN1 SLAMF7 SH3GL2 VPS37D KLF11 SUPV3L1 SLC10A4 CLCN4 LUC7L USH1G FAM50A ZNF229 TOP3A CPEB4 CRAT N4BP3 CAP1 CBFA2T3 CTSV PLG FKBP1C ZBTB32 SEMA6C TFEB BRWD1 FAM234A SPPL3 JOSD2 YWHAB USH1C IL21 SLC22A12 SEC63 PLEKHG4 GPR83 SEC16B TANC2 LMX1A SDC3 TMEM202 FCN1 CAMK2B C1orf210 SHLD1 EPS15L1 CDH2 BCORL1 PMVK INTU CYP24A1 AGBL2 OR4X2 PYGB PCDHGA1 RNPEP TPM1 CCNE1 GMEB1 CDK9 CD248 MAT1A DOCK1 CSK FZD9 CES4A H4C1 PLXNB1 SATB2 KCNC2 OGFOD3 LONRF2 MARCO UNC5B C16orf96 CDA MPRIP BMP2K DAPK3 CYSTM1 PDPN MAEL DNAJB12 ANKDD1A RPL6 FAM9C MLEC ACVR1 IREB2 CNTN4 CYTL1 DRICH1 PDX1 PLA2G2F GLTPD2 ULK3 NPS MGAT5 FAF1 PDCD5 APEH SNRPC MPDZ ZNF710 PTPN12 CBLN1 APLN XKR6 PIAS1 GRAMD4 KRTCAP2 ABT1 RILPL2 MCTP2 LYZ AHR CBLN4 RNF146 CHRNB3 HIBADH CROCC2 GRIK3 PCDH1 MMP14 GSDMA GPC6 RAB8B ANAPC10 LFNG IL32 CAPSL OLIG2 L3MBTL1 EPHB6 PTTG1IP MGAT1 TLE4 MAP1LC3A PPP2R2C NAT16 ADGRG5 PRDX5 EFEMP1 RASSF9 TNFSF9 ELOVL6 ANO5 TUBB1 MUC22 PPP2R5A EIF2B2 PIK3R1 NTNG2 MMAB ATAD2B TSGA10IP ATP13A2 TMEM18 FCGR3A HSBP1L1 ARHGAP21 EDNRA WNT2 RNH1 REC114 SCGB1A1 DLK1 BHLHE23 TAB2 FAM178B ANAPC4 RSPO3 CLDN14 ABHD17A CCDC85A ALPL CREB5 GATA4 LCE5A CHRNB4 IQGAP3 ZNF341 PHGR1 ACAP1 HES3 FKBP8 COL4A1 WNT6 SPTBN1 OR5B21 TMCC1 HHIPL1 CYP2A7 HTR1A CYP2J2 HHEX CETP ATP1B2 RTN4RL1 HACD2 IRF8 SCUBE3 CAMSAP2 FGF5 XRN2 PAG1 CHSY1 ZCCHC24 ASIP THBS2 ADAMTS7 SH2D4A FBXL2 COL5A3 HYAL2 C14orf39 MRPS6 GCSH PCMTD2 TERB1 EGFR DGKH PROC ROR2 SOCS3 WDR17 NTRK2 GNA13 CACNB2 SOST EXOC2 ACP7 VCAM1 OR8B3 ABCC12 FHL3 MYNN ARPC2 DDX27 CRELD1 CCDC12 ANK1 RNF223 GRAMD1A VGLL3 HABP4 CCND1 CACNG1 SMC2 PCP4 MAP3K7 CAPN8 COPS4 SLC45A1 THAP3 UGT2A1 TWF2 IRF5 ADCY8 IFITM2 RAB12 PLIN3 DNAJA4 DENR TH PITX3 ZNF518B GPBP1 RNF2 PRSS36 SPSB1 CHP2 PCIF1 FBXL4 MANBA UNCX NOL4 SLC35E1 EGFL7 GTF2A1 ASXL2 REXO1 UGT8 VCAN UQCC1 ARHGEF3 COL5A1 CYP26B1 KNL1 ID3 HCN1 CORO1C FLI1 KLHL25 FOXO6 MC5R RDH14 ELOVL3 WNT2B ACADS ANKRD33B IRF2BP1 BICRA NFIC DCLK1 C10orf67 EHF NME1 CA5A IRAK1 DBH CADM2 ACADM MMAA ACTA1 CXCL1 FAM76B EN1 ANKDD1B SETD6 NSL1 POLE2 HAVCR1 GLIS3 MSRB2 LRRC47 ODF1 LHX8 PLCE1 CSF2RA FARP2 DNMT3L HOATZ CLVS1 HIF3A RELB KLHL29 STX2 TYK2 PELP1 CHRDL1 FOXL3 CCDC136 COX6A1 PSKH1 TMEM158 E4F1 FAM43A YEATS4 ANP32B MICALL2 AHI1 EGR3 CABLES1 FGF19 E2F3 ZGLP1 SYT7 SLC22A31 SRSF4 LIM2 COL1A1 POLE4 AHNAK DLST DEAF1 SLC38A3 CENPM PER1 BLTP1 GPR152 KLF6 INO80C DOCK9 KLHL6 TLN1 DLL1 DMP1 MBOAT1 LPAR3 PRR14 GALR1 LDAH HCN2 SMOC2 INKA1 PREX2 TAF1B CFAP69 ZC3H13 ZPBP2 EPHB2 KCNK3 OR2Z1 STK17B E2F4 NRXN3 GPR12 MTM1 STOML1 YES1 SDF4 SPP1 CD82 BAHCC1 CATSPER1 DEFB128 DUSP9 ACVR2A GPAM BORCS7 ACTRT2 GNA11 PFDN4 DSPP DNAJC22 CHST10 WNT16 IQGAP2 CPPED1 MKRN3 SLC38A4 CDK19 ARHGEF4 RAP2C ADAMTS10 NPM3 MEI4 KDM1A ANTXR2 KLF13 COMMD6 IRX3 CDC25A GGCT RYBP EXOSC4 CIMIP1 SCD TRAPPC3 RGS9 ADRB1 BTN3A2 CRTC2 COBLL1 BRD3OS ACKR5 FADS3 FOXL1 HOXA13 ACKR3 SND1 UMODL1 CDK5RAP3 WNT5B SKIL DGCR8 KMT5A GGT1 SEPTIN5 ITGA1 RRAGC EXOC6B CSDC2 ZMYM2 IL17F HDAC4 NIT2 HPS6 COLEC11 CSMD1 SEMA4A NR3C2 ADAMTS20 PKD1L1 SLC6A15 CCDC172 SUN1 SCARF2 SYNJ2 AK1 ZMIZ2 PLEKHG6 AP5B1 CPLANE2 STMP1 TTC33 TM9SF2 UTP25 USP46 CEBPA C11orf98 GRHL2 GPR180 MBNL1 LPIN3 MFSD2B RHBDD1 ATP6V0B RREB1 KIF3C ZNF618 CCDC197 CADM1 IFNGR2 CLHC1 TM6SF2 LACTB GPR42 OASL CD300H GCDH ULBP3 PKDCC ENTHD1 CREBL2 LRRC4B SLC22A3 ZC3HAV1L DCDC1 UBE2G2 HOPX MBD2 LRTM3 GAA TPRG1L SYK SCARB1 MFHAS1 NFKB1 CD300A POP4 BOD1 YDJC ARPP21 NCLN SPACA3 KCNJ1 NLRP5 HAS3 NPAS2 COBL DMRT3 FOXO3 TM4SF4 LVRN SIPA1L1 VEGFC ABHD16B RPGRIP1L TCF15 XPO6 GFOD1 MTMR3 SYNE3 NKX6-3 ACADL RAI14 GDF10 BAZ2B MRPL14 ADRA1A STOX2 REG4 EIF4E GSTA5 ADH7 RFC5 NMT1 RND3 RHCG ECHDC3 CCN3 TVP23B SERTAD3 GRB2 ZNF564 NOMO3 STN1 ZFP1 CDC27 HMX3 HCAR2 FOXA1 FUT5 CCKBR CACNA2D3 PCK1 PIM3 HOXA9 UBE3C SLC34A2 CDH8 TRAK1 IGFBP5 TENT5C TXK ARID5A IGSF21 OR2A5 C11orf24 DUSP1 TRMT61A SYF2 XAB2 ID1 EED NAXD KCNH3 EML6 CENPX EPHA7 ZNF16 MAGEF1 CYC1 BCAS4 WARS2 PBX4 C1QTNF8 SLC7A6 ATRIP PCBP3 ASGR2 FCHO1 KNDC1 IL33 XXYLT1 RASSF1 APOLD1 STRN CDT1 MGMT IL12B CD79B B4GALNT4 NTM MON1A FAF2 SMIM38 GTPBP4 ZBTB42 TRAF3 TOMM40 ATP6V1G1 PRMT2 CASZ1 FAM133B USP12 DPEP2 UBXN2B KCTD6 STUM ATG4C UBE2K AIRIM ZIC5 CRYAA SLC25A1 VPS9D1 SH3TC2 STEEP1 HEYL RXRA NKX6-1 SYN3 ENPP1 ANGPTL4 THNSL2 NEUROG2 OR4D6 ACER2 SLC35G2 ZFAND3 FDPS SEMA3C GSDMD NFIX VCL NPL ZCCHC12 LY6H MAVS CCDC85B C2CD4C TBCA GALNT14 IGFL4 IKZF3 TMEM45B UNC13D WNK2 SGCA ASIC2 SPDYE3 MIER2 VPS37B PRDM1 AKAP7 RPN1 CHD9 RPUSD4 MON2 STAM2 OLIG1 SDCBP DOK7 SMIM23 NTNG1 KPNA2 NEURL3 CBX6 ALLC MFSD2A ITGA6 DUSP23 TNFAIP6 FYB1 CFAP45 GALNT5 CCDC86 INSC EBF1 HSD17B4 PURG VIL1 CEP170B SHANK3 H2AJ CAPRIN1 ZC3H18 SEMA6D SIK1 LEMD2 LSM4 CDX2 CLCA4 DLX5 ZNHIT3 YKT6 CALM1 S100A2 INSYN1 ANG TRIM58 EIF3E RRP12 BUD13 CRABP1 RBM25 TNPO3 AP3B1 RGS14 ZNF519 LCN9 CDK10 NYAP1 HINT1 FGFRL1 TTI2 ZBTB40 MYPN RRAS CDKN3 RNF145 WWTR1 RAPGEF5 FBXL17 SERPINA11 KBTBD8 SRL ZDHHC7 ADPRHL1 ZNF335 MIDN GPC1 CASTOR1 MED16 MYMK SYP CXCL12 LGALS1 DMRTA1 GPATCH2L SLC22A24 AKAP8 PTPN1 SEC11C KITLG KCNK5 MAP3K1 INPP5E CCKAR C9orf153 TENT4A CELF5 OR10J4 SORBS1 BMF TSKU ATP10A LAMA1 APOC4 USP40 GAL3ST2 KANK2 HHAT C4orf36 WDR1 COQ10B PIK3CD WDR87 EGR1 NDUFA2 WEE1 MDM4 AMN LHX3 FBXO22 AHDC1 ZIC3 ALG12 ZNF404 MAP2K2 C11orf68 H1-0 TENM4 NCR3LG1 FGF16 NCKIPSD ZNF408 DPAGT1 FBXW8 TSHZ2 CFAP97D2 CDCA7 EDA2R IL1B TBC1D13 DMRTA2 B4GALNT3 CPA1 IHH CLEC11A SCCPDH KDM4B SP1 CKAP4 IFITM5 CFAP46 TRPC6 CYRIA BMP6 PTP4A2 RPS11 BTBD16 EP400 PPP5C ICAM5 SNED1 WNT3A ADIPOQ STIP1 POLR3E CPN2 KCNA5 STXBP5L USP38 RAE1 DEFB121 ACAA2 CYP7A1 MXI1 JHY RALB GALNT17 YY1 LRRC25 LYPD5 ALOX5AP SERPINA4 F10 IL2RB KLRF2 STRN4 SURF6 ARHGEF25 PTH TBX21 INAFM2 DNMT3B NEK1 ERICH1 RTN4R KLHL17 H2BC5 VSX1 POM121L2 HNRNPAB ZFP36L2 PLAC8 CELF4 H2BC15 ATP23 GALNT7 DNAH1 SYNDIG1 SERTAD2 CXXC4 OR4B1 CPNE7 DOLPP1 RPF1 GSTT2B HNRNPK GPR20 CCDC57 HECTD4 IL1R2 PYROXD2 ZFP41 ZFYVE28 CYP2W1 NDUFA10 MAFB ZNF691 ZC3H12D IL36G IL2RA FIZ1 TUB VGF EPHA4 NANOS3 PHACTR1 KANSL3 FBXO42 RMI1 IRAK1BP1 PSMC3 STK3 NEIL2 CHMP1A HTR7 ARRB2 KLHDC7A ZNF469 C11orf21 ETV6 RCHY1 NECTIN2 SLK ADH4 TREM1 PTPRN2 GK2 GPR137B KCNB2 NGFR MORN1 CGB2 KIAA0753 LBX1 SLC22A15 DIS3L2 MGST3 SPOCK2 KCNJ5 BPI OR6B3 SAFB2 TSC22D1 SHFL MPHOSPH6 ZFP36L1 DPEP1 WDR33 ADH1B MUC5B CPO UBALD2 MED13L SLC9A2 GAK LAMC3 ITGA4 SKIDA1 SERPINB6 BRWD3 KIF27 FBN2 EPHX2 NTMT1 GASK1A CDV3 BCKDK CCDC42 TMTC2 PICK1 PLEKHA3 WDR72 ITPR2 GCGR GCC1 PSD4 AREL1 ADRM1 GPR61 KLF16 ZBED8L UPF1 SLC16A9 VWA2 CDH16 SH3BP1 SPACDR ZIC4 NLGN1 ASL RUBCN DGKD JAKMIP3 ARHGAP27 KCTD12 STC2 F7 LSM8 RSPH1 SRRM3 TMEM86B THAP4 NPTX2 ADAMTS14 ATP2A1 RPL3 PRIMA1 ITIH4 PRR36 CHD7 CST9L HIVEP1 DAPP1 SIT1 EGLN1 CCDC66 SDC1 UBE2F NTRK3 PSMB10 CYP46A1 ILRUN SIPA1 RGS7BP NUDT14 ARL3 C3orf18 TOB2 PRF1 HGF STK33 FOXS1 IGSF9B IFNAR1 GPX6 EIF4E3 TMEM121 LRRC20 B3GNT2 MYL10 NEUROD2 PXDN GNAL DDN MTF2 LELP1 PLPPR5 FBLN1 TWIST2 SLC4A9 MYEOV TPP2 DNAJC1 AQP12B KIAA0232 BAMBI FGF8 TMEM106C U2AF1 ZNF275 DISP2 TMEM114 LGALS3BP PPDPF SMARCA2 RP1L1 TKTL2 CGB3 AP4E1 AVPR1A PCGF3 GAP43 PEX2 H1-7 ATXN10 ANKRD62 CCR6 ZNF438 RPAP1 CTDP1 IL1RN PARD3B SLC39A12 SH3BP2 STOX1 EDN1 AGR3 ATG2B ELN SLC7A5 FBXW2 CCDC195 CFAP74 SPIRE2 FOXO1 KLF15 RAB3IL1 CDC37 STMND1 GRAMD2B TMEM151B SLC28A3 RAPGEF1 ELFN1 ACTR6 APBB1IP SLC18A1 EN2 SLC25A33 FGD3 SPPL2A IMPG2 GPR6 YY1AP1 PHB2 SPATS2L C2CD4D IDO1 ELF1 MED24 LDLRAP1 SERPINA6 TCN1 CFL1 NISCH POLR1A RALGPS1 TMEM242 ARRDC4 HAMP TPRA1 ADGRE5 ZNF292 RAB11FIP2 EYA2 STX8 CRIM1 ANP32E PACSIN1 SUPT3H MAP2K7 CSTL1 EGF CPA2 AIF1L NOTCH1 CCL17 ARHGAP32 PAFAH1B2 TFAP2D RAC1 CSHL1 CNEP1R1 GNMT CACNA1A RAX MCRIP1 TTLL11 COPZ2 CDKN2AIP EXOC3L4 FAR2 CEND1 DNAJB8 CEP55 SRM PRKAR1A EHBP1 CFHR2 TRA2B TWIST1 USP48 COTL1 INPP5D CCDC47 TGM3 JCAD KDM6B ADH6 NAA40 FAM177A1 FNDC1 RABEPK SMARCE1 SAMD9 HNF4G TONSL FNBP4 POP1 PHYH HNRNPUL1 SEPSECS TRIT1 NEK6 LRRC43 SOX18 SMCO1 ATG12 CCNG1 GRM2 IGFBP4 MT1H DOHH EPHA3 PPP2R2A RNF212 UBAC1 THG1L REST FSHR AUH PGM2L1 CTNND2 LYN ARFGAP3 SNAI2 BARX1 TPCN2 S100A7A NRF1 CTRB1 CLIC4 EDN2 SLC25A37 RPL7 PDGFRA THBS1 CDCA5 UBASH3B PARN SYNDIG1L SCYGR6 HLA-DRB5 HOXC12 PPIF PITPNB TALDO1 MKRN1 RASGRF1 ZC3H11B CENPW PPP6R3 PRKDC CLC HMGA1 NFIL3 NF2 MAPRE3 SLC6A17 ITPKB NUDT3 SPIDR DUSP14 RASEF GPR3 LDLR EXPH5 ANKRD33 THAP12 MLPH GNG11 NPDC1 SLC12A3 SIM2 CALB2 VPS45 TMEM181 POU2AF2 ADAM28 IVL FERMT1 LINGO1 SLC25A28 ZSWIM6 JUP ICE1 ADGRL4 ACVR1B CXCL6 CADPS2 MRO PPP2R2B VGLL2 PPIL2 FCGR2A LEP LNX2 AOAH NOS3 SNRNP27 CABP7 FUT6 SP9 GRID2IP JPH3 SPR RAB7B TLE3 RPP25 MLXIPL KCNG2 DYSF SARS1 STK11 TAFA5 PRDM13 NPPC ADGRB2 PRR20A USP1 CSNK1G3 MRPL36 LCAT KLK11 SLC2A4 ALPP CLXN NKX2-3 NKD2 HLA-DQA1 KRT79 DOK2 FNBP1L HEXIM1 MUL1 WNT7B SCGB1D2 BPIFA1 LMAN2 EIF5 AFM CBX7 HERC2 PTPRH CRYBG2 SPATA31E1 ONECUT2 APOA1 GTF2I ENPP7 FGFR3 CCL16 PJA1 ARID5B GATA2 QARS1 OOSP1 CLEC4G ATP2A3 GLYATL1B METAP2 TPRKB DDX56 CD9 FAT3 SSC5D MLYCD DYM PLEKHF1 USP6NL TMEM127 PTPRQ PSD3 DLAT ACBD3 RASGEF1C CBLL1 PLXNB2 TMEM190 ANKRD24 EPB41L3 GEM KCNT2 IRF4 SLC39A13

Column: LSA-2023-01962_TableS4.xlsx-Experimental_eQTL-gene_name
Genes (630): DIXDC1 NKX6-2 GDF15 EPB41L2 SLC25A21 ELL2 C2CD4B SHC2 CDK14 SLC22A15 ZFPM1 TUBGCP2 ZNF471 ANO9 CIMIP2A HIF1AN NELFA PCDHGA1 MTMR6 ACAP3 MRPL30 HMOX2 LRBA LKAAEAR1 C11orf21 TTC34 GRIN2D TENM4 TJP3 H1-5 ADAM8 GPATCH3 STAC3 LMTK2 WDSUB1 ZNF268 RNF121 CRACR2B ITIH5 ZNF696 KCNIP3 PRCD TAF1B COL22A1 TMEM52 HCST ACKR5 RGS19 DMRT2 PGAP6 ZNF497 PKMYT1 COPG1 SLC35A2 NAPA NSD2 MIS18A TRIM7 ZNF569 ZFP2 PIDD1 PLXNB1 SLC75A1 SIVA1 ARL10 TCP11 XPNPEP1 NOTCH1 CTSD LANCL2 POFUT2 NTN3 KIF19 SET EFNA1 PCDHB15 RDH16 ITGB3 SHISA5 DNM1 EEF1A2 N4BP3 MAPKAPK3 PKP3 TMEM214 TTC22 PLAAT4 NOTUM HIRA C2CD4C LILRB4 MSRB1 LHPP LRCOL1 COMMD5 DUSP8 RAB26 ALDOB SF3A2 FGFBP3 DSP KNDC1 RNF149 TERF2IP NPDC1 WAS LDOC1 ZSCAN21 PYCR1 P4HB SDCBP2 CACNA1H SPINT2 FAM193A IGSF9B SASH3 TRAPPC12 DCAF15 BIRC7 KLF13 FURIN DCHS1 TMEM160 OGFOD3 TBXAS1 CADM3 PSTPIP1 ZC3H14 C2orf15 MEGF6 PUSL1 RIPK4 HCFC1 EDN2 SLC45A4 ZNF74 PDE6G LRRC56 PTCH1 MCF2L EYA4 ZNF667 RRAGD DOLPP1 GUCA1A PAXX STXBP6 ELOB FBXL6 TMEM86B SLC22A31 SLX4 TH FUT7 MCEE LUC7L TDRD10 ZBTB42 GJC2 PNPLA2 BTBD2 CNOT6 RAN RPTOR ZNF367 ZNF511 AP3D1 IL4I1 PDCD1 COX6B2 TAF6 AHNAK2 CCDC59 UBAC2 TNNT3 TICRR SOX7 PSD SALL4 CHADL ATP1B2 NOVA2 GSTP1 CEP170B BMP8B TAS1R3 CES2 WDR81 CD6 RCE1 MARCHF9 SAMD10 TULP4 PDE1C CYP27A1 RANBP10 TMEM69 OSBPL6 GCSH HELZ2 CDC42BPA CD22 TGM2 FIZ1 SLC6A8 DMRTA1 RIMKLB MMEL1 SNCG HYOU1 KRT1 CSNK1D NPAT TBC1D2B LSM7 C1orf210 ARHGEF25 TMEM229A ANAPC11 SNAI2 INS SYNGR1 SPRN C6orf118 PRXL2B DKK3 PPP1R26 HOXD9 ADSS1 ZSCAN25 IRX2 UFD1 DACT1 RPS6KB2 TTLL10 TRAPPC2L C7orf57 FKBP9 CCDC149 DHRS9 CEP72 RBP4 KCNK17 GMPR OSBPL7 SAMD11 MLST8 GRK1 FYN ANXA2 GALNT9 NCOA7 SREK1 RCN1 DVL1 USP2 EPB41L5 DBNDD1 ZNF26 TFAP2C NAT14 CHID1 TSSK6 ACVR2A INHBC HCFC1R1 CUTA ZSWIM5 SNRPA1 PPL VSX2 CHCHD10 NR1H2 VIPR2 IMPDH2 C8G PCNT RFNG ASPSCR1 CYTH3 PPP1R16A SLC20A2 CEACAM4 KIF11 TMEM278 CDH15 GRIP2 GRINA TEAD1 TBX2 UNC13D GYG2 IL25 CYSRT1 FAM32A BSPRY RABL6 NIBAN3 OCA2 CCDC178 XRN2 OXTR TMEM120B SLC3A1 OXLD1 MIB2 ICAM1 PERM1 NDUFB7 DCTN4 KCNK3 SLFN13 NACC2 TEPSIN CD7 GRAMD1B MYL3 ANKMY1 CLASRP EPS15L1 FGFR3 FCAR MPDZ CRLF1 LSP1 DHX30 UQCC4 DBR1 DLX1 GPSM1 PRSS36 PITPNM1 APBB2 CRAMP1 UBC ACD OSBPL5 ZKSCAN8 PPP6R1 WDR72 NHERF4 USP19 TINCR CAV1 PLEKHA1 ADGRB1 CYP2R1 ZNF554 BGN TSGA10 RPL3 PRKDC KLK2 CPLX1 PYCR3 SAC3D1 NBL1 TSPAN32 OR4F29 PAX9 OPRL1 ZNF141 SPPL2B SUMO3 AP4M1 BAHCC1 CSE1L NPAS1 KCTD5 TM4SF1 ZBTB40 NKX1-2 RECQL4 ATG9B RNF223 COL27A1 CTU2 KRT4 HGH1 CIDEA DIO3 ACBD4 GNB1 COTL1 SIRT7 ZNF446 MACIR SYBU VWC2 EFNA4 CYRIA ALG12 SLC6A13 DLX2 CLIC3 IPO8 FGF22 MTMR7 SERPINB6 ZFP92 SLC16A9 PRKD1 EXO1 CIMIP5 ROCK2 UPK3A LACTB SNX2 CCR6 NASP RBMS1 RBM47 ZNF721 HAS1 PLAAT2 NDUFAF6 CTSL NPW LYN AMN ALDH3B2 MBOAT2 CDC45 ZER1 CTNNBIP1 ZNF420 TMEM255B ASNS CDHR5 MCRIP1 TMEM240 MS4A8 CSNK2A1 SLC25A24 PLPP6 RER1 RAB40B MAN2A2 MIPOL1 YDJC SCNN1D NHERF2 NSMF KIAA1614 SNTG1 ACTR5 PMPCA CCDC40 ZNF71 MRPS34 PGAM5 MEAK7 TPM2 NDN TOLLIP PNMA8B NDUFS6 MOSPD3 PFN2 GATD1 TSKU MAP4K5 CIDEC ZNF862 ATP6V0C ACTL6B SLC35G6 SMYD2 DRC11L DDIT3 NEIL3 AQP8 STK16 CD69 CYP11B1 ABHD11 ABCC10 MXRA8 PNLDC1 CPTP PCDHB6 DGAT1 SNAPC4 PLEKHG4B TMEM74B LY6K DNAJB2 TIGD5 H2BC17 CYP2A13 IDH3A USP22 SDF4 NSG1 PHYHIP RUNX1 ZNF664 TNNI1 GRAMD4 OSBPL10 ZSCAN2 ZFP41 HEBP1 COMP RERE MAF1 KRIT1 IDUA SLC35B1 CRYBB1 TNFSF12 AGPAT3 RNF13 CLRN3 CTTN IKBKB PRR33 GON7 DSEL EBF2 PTH SCAMP4 ZNF34 GPR20 TBX10 SDR9C7 PLVAP MYADML2 E4F1 PI4K2B RNF41 PRR7 TPPP ZNF568 NR4A1 TCEA2 MICALL2 ADRA2C SCGB3A1 ANKRD11 PIGU CAMSAP1 CCL2 KAT6A BAG4 ARHGEF16 RBFA ULK2 TICAM1 EIF6 INAFM1 ZNF860 WASHC5 CAPRIN2 RSPO4 GTF2H3 SLC52A2 B3GALT6 AVPR2 C19orf12 F10 FEN1 FBXW5 KCNJ12 GOPC MAP4K2 INSYN2A INTS12 TMEM245 ZNF891 PRKCZ HS3ST6 C3orf62 USP44 CACFD1 PCDHGB2 WDR20 PTGER1 MED16 RMDN2 EEF1D PDIA6 ZNF628 PYCR2 RAD51AP1 ZNF251 EIPR1 CLDN5 BCAM PTX4 HTR6 MPPED2 CPSF1 PDGFB USP18 FNTA NYAP1 PSMG4 PSME1 THOC6 MEIS3 LMTK1 MBP MTMR14 TTC23 MAST4 ARHGAP4 SYT7 ZNF407 POMGNT2 TBXA2R MYO3A ALKBH8 C8orf58 PTGR3 SREBF1 HEY2 PDLIM2 NUBP2 DCXR TBL3 RASA3 JMJD8 SMG6 PSMB2 NRL LRRC70 KMT5C CHST6 NKX3-2
